Paper: PMC7390988
Gene lists read by software from the paper's tables and supplementary files (Rummagene). Names were converted to human gene symbols, whatever the organism studied; row order is not kept.

Column: v1.xml-Table_1-Shared_markers
Genes (12): IL2RG CXCR6 CTLA4 ICOS CCR5 HAVCR2 TNFRSF18 TNFRSF4 TIGIT CCR4 ENTPD1 CCR8
